Gene lists read by software from the paper's tables and supplementary files (Rummagene). Names were converted to human gene symbols, whatever the organism studied; row order is not kept.

Genes (15): ALCAM ANPEP CD34 CD44 CD9 ENTPD1 ITGB1 KDR MCAM NGFR NT5E PECAM1 PTPRC THY1 VCAM1
Column: v1.xml-TABLE_1-Marker

Paper: PMC5628504
